Source: Rummagene, which extracts columns of genes from supplementary tables. Genes are given as human symbols even where the study used another organism, and not in the table's order.

Genes (7): ZSCAN5A, ZSCAN5B, ZSCAN5C, RRM2, BUB1, PTTG1, CCNE1
Column: oncotarget-07-72571-s002.docx-0-
Caption: 14h after the release, consistent with peak transcription during the M/G1 period (Figure 2E; **Supplementary Table 1A**)

Genes (46): HEG1, CNTRL, CDC42SE2, HFM1, LRP3, FNDC3B, PLLP, WASL, MFSD2A, AHRR, MRPL23, WNT11, GEMIN7, TMEM182, ID1, CXADR, LPP, ZNF688, GBX2, GABPB2, MCRIP2, VMA21, HES7, GDF7, KCNG1, LSM10, SMOC1, TIA1, TMEM160, SSH2, VSTM2L, TLX3, PDIA4, BPTF, NDUFS7, HELZ, BAZ2A, AFF1, EIF5A2, RPRML, NKD2, TRUB2, MDM4, CILK1, PRKAA1, TRIM7
Column: oncotarget-07-72571-s006.xlsx-Sheet1-Unnamed_1
Caption: focused primarily on peaks and nearby genes associated with ZSCAN5B in that cell line (**Supplementary Table 5**)

Genes (2077): SPMIP9, CPA1, ZFAND5, ZNF566, TPI1, TACR3, ADAM11, RND3, ZNF322, EML6, TMEM54, DPCD, ST3GAL3, ALDH7A1, CCN5, RAB35, OBP2B, DPM2, DISP3, FAM13B, ITPKB, NRN1, EPHA5, OR1F1, SLITRK5, LRRC3C, SMUG1, GTF2IRD2, AIF1L, PSAPL1, ZNF778, DENND1B, FJX1, GREB1, BACH1, SFMBT2, SLC35F6, PDLIM7, GBGT1, ENDOV, RAB40A, RPL18A, LTBP4, ITIH4, MAST3, SPOPL, STAB1, PPP1R42, NCBP2, CPSF4, CLPTM1, SHISA2, BCAS3, CDKN2C, LINGO1, PLP2, ESR1, ABAT, LCAT, RDH5, MRTFA, FARSA, ZBTB7A, ARMC10, LGALS8, ATP2B4, LMTK1, CREBRF, RNF166, CSRNP2, AGBL2, KLRG1, HPS5, ITGB1BP1, GTF2H3, TTC5, EIF5, DMBT1, PHRF1, TJP2, LGALS3, COASY, RXFP2, GSDMD, KCNH7, IFI27L2, DEF8, SEC14L3, LRRC8E, ANKRD12, ABI2, PILRA, ZNF721, RPL23, ZNF576, HNRNPA1, KDM6A, EXOSC8, PALM, FAM20C, RNF34, MAL, CCT3, MAPK6, CIRSR, GSDMC, GPR137, CLRN3, ANKLE2, KNL1, PEF1, CARD6, ABT1, SERTAD2, SNRPB2, ACMSD, FFAR2, RNF130, NBAS, TSPAN13, INSL3, KAT2B, PLXND1, TBL3, TOR4A, FABP2, PTPRS, ATG7, PDE9A, BTLA, MKI67, CHMP4B, KAT6B, SYNJ2, SYT7, TFIP11, LCN10, NMT2, TOX2, PAX7, TPBGL, EIF5A2, SDF2, GNG7, L3MBTL2, NAGK, DDX27, DYNC1H1, GALE, KRT81, INPP5F, CELF5, PLEKHG2, IQSEC2, BRINP3, AK1, ZBED5, CHD8, STXBP6, JADE2, CHGA, PLPP1, MFGE8, NDRG4, TGFBR2, CELF6, DEPDC5, ANXA4, TBC1D31, TMEM59, TMEM38B, TM6SF2, ZNF599, PAX2, GAPVD1, SGCD, MED14, GADD45B, PRDM7, SULT2B1, ATG2A, DOLPP1, ULK1, BARX1, TNFSF4, KSR1, ITCH, SENP5, TRPM4, ZBTB20, TICAM2, SETD1A, ID1, DNAJC15, TBCK, PLCL1, HEG1, SLC4A11, ZSCAN9, MORF4L1, MYOZ3, HAGH, ZNF692, COMMD3-BMI1, RPUSD4, AGK, WASHC5, NCOA7, CSNK1G2, ACTN4, RYR3, GPC5, AGBL1, CALHM1, CHMP6, BMP2K, SLC22A11, DDX31, ARHGAP10, NTF4, C1orf174, PLXNB3, PRPF18, KCTD5, RFX1, SUCLG1, SETD6, CTTN, CCDC125, GLRX3, TBL2, NR2C1, LFNG, PHF3, COL17A1, ATP6V0D2, POLR3E, SMARCA4, LRSAM1, PKD2L2, ARAP3, PCDHGA9, WDR18, ZNF541, F2RL3, RNASE12, LSM4, CACNA1E, PBX1, COLGALT1, RCOR1, C5, ZNF544, IRF3, SSU72, GNPTG, MYBL2, ADAMTS16, DCAF12, SLC25A18, EMC1, ZNF169, IL2RB, SOX21, PGLS, PTCHD4, AP5Z1, WBP2, GTF2IRD1, USP6NL, MRPL23, ANKDD1A, CHST8, VWA3A, EDRF1, CIDEA, NEK7, WDR45B, PIM1, ETV7, NICN1, CDC42SE2, UGGT2, CLK3, LACTB, DNMT1, DAND5, PCYOX1L, RAPH1, CD47, SHISA7, LARS1, TBCB, TMEM74B, RYR1, UBTD2, SPATA32, TRMO, HES1, MRPL39, MTHFD2, GPX5, ADA, ATP7B, RAB6C, NPS, DHX30, DBH, SNX18, XPOT, LRP6, LMX1B, ZGLP1, CNN1, TNIK, ACP4, OGFOD3, WDR43, SH2D4A, PDLIM1, AP3M2, GPRASP2, SEC14L5, KCTD7, PDE11A, LONP2, TCF7L2, CFAP91, PINX1, SYPL1, PRMT5, ALOX5, SCGB1A1, INSR, AFAP1, KCNB1, SLC25A52, CYLD, PIM3, HAO1, CDH3, MED11, POR, AP1G1, UST, PSMD11, SBF2, DZANK1, KRT80, ACTL8, AP3D1, POGZ, ZNF414, GATC, ARIH2, TRPM6, CAB39, ABHD15, TCIRG1, GMIP, GPX4, TMEM128, ZAP70, ACSS3, NDEL1, LRG1, TRIM55, GSN, ICOSLG, FSHR, ZNF709, PPP2R1B, PPP6R3, FXR2, MCUB, ARHGAP35, ANAPC7, POLG, PRKCSH, EZH2, LYPD3, TMEM266, ZNF821, ALOX5AP, TLCD2, ZNF691, CYRIB, TANC2, CEP76, NPTX1, PITRM1, GSTA4, UBC, LAT, MIDN, VAV1, PPP1R13B, CUX1, JUP, CDK17, B3GAT1, RFC3, KRTCAP3, WDR5, PCDH17, COMMD7, CDH26, CCL24, OR2V2, RNASEH1, NDUFB7, TWIST2, SRPK2, DPF1, PREX1, CNPPD1, PSMD9, MME, H2BC17, TUBA1A, SPPL2A, TMEM37, HEY1, GALNT2, PLEKHA5, LSM10, GRM4, ABCC1, PODXL, RBBP5, PTPRN2, ASB6, HES5, CDK20, ARHGAP12, PKP2, DOCK6, NRG1, TBX2, MINK1, ITPR3, CPEB4, FTH1, THBS1, NFYB, CDKN3, BMAL1, CACTIN, RBCK1, LRRC8D, BMP7, DNAAF3, KIAA0232, VCL, PODN, RNASEH2B, SVIL, ZNF177, MPZL1, B4GALNT2, ZNF783, PFKL, ST8SIA1, PDCD7, IL33, SCUBE2, DRD1, NME6, PXDNL, EIF3D, YWHAH, GXYLT2, GPR78, CRYBB3, ZNF846, OR1D5, ZNF605, MAT2B, AMD1, NAGPA, FLOT2, GHSR, RRBP1, PRKG2, IL6ST, SLA, MSX1, MTRES1, PHOX2A, OR6S1, SLC10A7, IL36R, TRIM7, XPO4, RAPGEF2, MCOLN1, SCYL1, FUT9, NKX1-1, VPS26C, GRK5, EXOSC6, RIN2, COQ8A, FGFR2, RIMKLB, GPR132, ZNF32, TBXA2R, IDH3B, UBXN11, REX1BD, MTHFR, ATG4C, ICAM1, COL27A1, MKNK2, SLC46A1, ARL11, ONECUT2, CHADL, SRM, GTF2A1, MPC1, MEF2A, SACK1H, DIP2A, FAM120B, RAD51B, SHANK2, DPP9, SSBP4, CBR3, AMBN, MARF1, GDF3, XPNPEP3, CAMK1D, CRK, FOSB, CEP85L, KLK9, TRMT9B, AIFM3, SSTR3, BTBD2, SIT1, PIK3R5, ZNF469, NDC1, NEURL2, CDC42EP4, CALCOCO1, KCNK5, PLS1, GTPBP10, NCOR2, COPS8, RPL36, RCBTB1, PPP1R9B, GRAMD2B, CLCF1, COBL, TSPAN15, FADD, ZNF217, EFNA1, GBX2, PEX12, CCAR1, CPLANE1, GK5, TRNP1, CTDP1, NAT14, FBLN2, ACTL6A, BRI3, ZNF668, PRELID2, MTA2, LRRN3, KLF16, HOXC13, EFCAB8, SRPK1, S100PBP, SLC25A33, PCYOX1, GRIN2A, EIF5AL1, TDRD15, SERPINA1, DSN1, TMEFF2, BHMT, LRP3, TLE3, SUMF1, SIRT6, ATP13A2, RPL11, SLC30A10, VAMP1, TRAK1, RELA, PSAP, USP22, ACAD9, CBX7, PTBP1, TNRC18, ATP5MF, SOX9, RNF113B, EIF2AK1, PC, DESI2, TPD52L1, XYLT1, PMAIP1, FCGR3A, ZNF555, NUP188, CTSD, ZNF219, SERPINB9, LDLR, MRPS5, RASD2, TUBB4B, MGA, RPS6KB2, INTU, HDLBP, MAF, ARL6IP5, RPS6KA5, CAMK1G, DAPP1, SUPV3L1, DRAM1, KAT7, RALGDS, GABARAP, EPHA8, PMPCA, SPATA33, SUPT7L, NSUN2, LIN9, GBX1, CYP2A6, TRIM11, NTHL1, TTN, EIF4G1, FXYD5, SLC12A7, GRP, ANKRD39, DHDH, N4BP3, ARL8B, SMARCC2, B3GALT2, LRR1, ACOX3, PICALM, NUP214, SRF, CLEC18B, PTGER4, NRXN3, MS4A10, KIF13B, MUC8, UPK2, RBPJ, PGPEP1L, CAPN8, HJV, FBXW9, BIRC3, EFNB2, HHAT, ZNF426, DNM2, ZFYVE26, DSTYK, GCGR, ST3GAL4, PARVB, AKAP6, TNRC6A, KCNC3, KIAA1217, FEZF2, TMEM132C, IDI1, AKR1E2, SSTR5, CYCS, RCC2, BRD1, DBI, MRO, KRTAP19-8, ACOX1, EIF3G, RYK, FARS2, SPOCD1, RAD17, APOB, DDX11, APBA3, EFR3A, BSG, HSH2D, SLC38A7, DTD1, ACOT1, GAREM1, ALDH1L1, FGFR3, ADORA2A, GOLPH3L, ABL2, HAS3, PNMA2, C1QBP, VDAC2, TP53TG3B, GLIS1, DUS1L, RILPL1, TRIM36, CCL22, SPRY4, ALG10, GNGT2, BID, NAF1, UCK1, TAB1, FSCN1, TMEM71, BTN3A2, WFIKKN2, NME9, PPP2R5E, COCH, HHATL, MITD1, SRP72, DYNLRB2, P2RX4, TRAF4, DUSP6, TDRD7, SLC16A7, OAZ1, HMGN4, SMIM21, TPPP, CLEC4E, ADAMTS7, CITED2, JAM3, GLDC, TIMM13, IL1R2, STOML3, KCNG1, CYP51A1, NMD3, SCGB2B2, FKBP8, RENBP, SPAG4, GM2A, UVSSA, UPF2, ASTE1, TTC3, ATXN3, CARHSP1, DOK5, CHST15, FEM1A, AKNA, HSPB8, CSDE1, IGHMBP2, JAG1, KDM4A, DMRTB1, BAIAP2, CAP1, HSD3B7, SYCN, EVA1A, TUBGCP6, CDKN1C, NCEH1, EMC3, HAP1, GNL2, ITLN2, ABCC11, FCGR2A, H4C9, ZNF276, SIRT1, FBXW11, USP36, SLC25A26, ATP2A1, TRIM41, GTF3C5, ZBTB7B, GRAP, GPR68, KIF3B, OXNAD1, TNNC2, NDNF, STOX1, FDX2, BTNL9, KIF2B, SMAD3, HAND1, SHISAL2A, VTI1B, GJA9, ARHGAP24, ZNF8, SINHCAF, GTF2I, SFT2D1, DBNL, PDIA6, PKP3, RNF125, CDH6, KDM2B, AQP8, CFAP20, CMTR1, NHP2, EXOC3L2, INPP5E, LILRA4, IL21R, GRTP1, EMILIN3, LHX4, JAG2, NAPG, DPP6, SH2B2, COLQ, EIF2B3, APOL5, LNX2, LNPK, RIMBP2, PLIN4, TBC1D2, KDELR2, PTCH2, FERD3L, CRPPA, PRELID1, MBP, TRIB1, NIBAN2, CGNL1, PAQR5, RTKN2, TRAF6, KPNA7, B4GALT4, SCAI, CLDN14, GABPB2, THOC5, HMGA2, CCDC154, PHLPP1, ZBTB17, RUNX1, PABPN1L, PRPH2, JKAMP, FOXO3, SPESP1, PTPRH, VPS52, LMAN1, BCAT2, SLC34A2, SALL4, EXT2, RFPL4B, ZSCAN25, FAM194C, MLN, KCNK12, FUT8, FTO, ONECUT3, EFTUD2, BCHE, SUPT16H, SIPA1L3, VASH1, SREBF1, MTSS2, NRDE2, PADI1, BCL2, NOP9, CALN1, SMYD4, G6PC1, FOXC1, LYRM2, EPB41L1, ELAVL3, PRR7, IGFBP1, RBSN, ELF2, MRPL40, TTF1, KREMEN2, CDH5, GPHN, ABCE1, ZNF227, KCNQ5, PPEF1, TMEM120B, ZNF350, HNF1A, STMN1, GPATCH2L, TSEN15, PIK3CG, BAZ2A, ADGRG6, ELK3, BCKDHA, MRPL34, RAB11FIP4, KMT2C, AFF4, PIP5K1C, RSL1D1, MAFG, WLS, LMO4, COX6A2, TMEM121, ZNF184, PGA5, TAF1B, HAUS3, RPL13, KCNIP4, IFNW1, PLD4, OR13J1, INS-IGF2, ARHGAP31, UBE2E2, ZNFX1, CEBPD, OTX1, CDC42EP3, FGFR1, NLRP2, PHKG2, STK17A, SRI, KCNE1, CCNYL1, AKT2, RPS23, SNX4, NUP153, RPS10, IER2, NAV3, EBI3, COL14A1, HYOU1, ASH2L, SLC28A2, TMEM130, PDGFA, TMEM11, ADORA2B, TMEM51, SUSD2, CREB3L1, ARRDC3, SPATA31D1, LIMK2, KDM4C, TTLL10, ELAPOR1, IBTK, GDF15, CISH, INPP5B, NR4A2, CAST, PLCG2, OR5AK2, EXOC7, CAMSAP3, RAB3A, SH3BP2, AGAP1, MSX2, TOB1, MOSPD3, SNX2, ARFGAP3, RNF157, CABLES1, UNC13D, SFTPB, TMEM182, FDXR, GAL, ATP10A, MGAT4A, LZTS1, PSMD4, EDIL3, PLXNA1, UBE2G1, KCTD12, SPTLC2, HDAC4, RMDN3, EIF3J, DHDDS, PIWIL3, COL5A1, NPPC, LYPLAL1, CTDSP1, LBR, LMNB1, DRD2, PDE2A, TAF11, RABAC1, MICALL1, CHRNB2, MFF, TPO, EHD2, ARL4C, NLRP4, FOXK2, IL12B, FSIP2, TBX5, ERN1, TMC3, KCNMA1, LMNB2, ACTRT1, PLXDC2, USP29, GET4, MARK3, RELB, SLC30A7, NELL2, GALP, RAB44, DENND4C, CARNS1, GAMT, H4C8, SOX13, EVA1B, EXT1, ANGPTL2, MPP2, KCNMB2, GATB, ILRUN, PRSS16, NDUFAF5, NKAP, ZNF727, GEMIN6, ITPK1, SH3PXD2A, AURKB, GLRX5, ARHGAP23, BUD31, EEF2K, IFITM10, CES4A, GATAD2A, MAP3K2, MAP3K1, PTGDS, IZUMO4, CDCA4, AQP7, FOXC2, ZNF185, LPP, AHCY, CCR4, KLHL8, SLAMF1, MED6, SCAP, AGBL3, VPS33A, MFSD12, ADSS1, NCAM1, ATMIN, SVOP, THY1, PLN, LY6H, CNNM3, TRUB2, LILRB1, AP1S3, GATA6, MRI1, PDE8B, TRPV4, GYPC, PRIM2, WFIKKN1, RBFOX2, GTPBP4, TMEM154, SBNO1, MB, B4GALT2, TMEM50B, NCKAP5, AKAP12, NTMT1, PURB, LPCAT1, TAF4, ARRB1, NOP53, ZNF557, MYCN, SRRM2, SPNS1, KIF1B, FGF1, IRF1, ALKAL2, ZNF296, SYTL1, KDM3A, GALNT11, APOBR, WDTC1, ADCYAP1, SMAD7, RILP, PHLDA2, DENND4A, ACLY, UGP2, GNAT1, GATA5, LGALS1, RFLNB, CXADR, LTO1, TRIM24, RCVRN, DNAJA2, ANKHD1, STAC, ZNRF3, GLE1, B3GAT3, RBM26, CARD19, GPC1, TMEM260, FNBP1L, EVL, PUM1, RPRML, ERCC1, MPHOSPH6, CPNE7, FBH1, SLC34A1, PIAS1, CLEC18A, RHOT2, NRROS, KIF25, SNX32, CUL1, HMGN3, TMEM163, PTN, RAB4B, GRM2, OSBP, TPM4, PRR5-ARHGAP8, BROX, TULP4, MAN1C1, NRARP, SPARC, TMEM39A, ILF3, BAIAP2L2, CSGALNACT1, APCDD1L, SMAGP, FMN2, C1QTNF6, WASL, CHPF2, NACC2, ST6GALNAC1, RIPK4, C8G, LOXL4, B9D1, MYO15A, ASPHD2, RANGRF, PTBP2, STAP2, RELT, ADGRE2, POLK, CASZ1, POLA2, APAF1, PRPF40A, CTNNA3, TH, ANKRD34B, CYP11A1, ZDHHC24, TECTB, ARRB2, TGM2, RECQL5, MEGF9, WIPI2, MAD1L1, DBR1, LSG1, SEMA6B, HAND2, NUP50, PDE3A, CROCC, CDKAL1, LAPTM5, PIP4K2B, SOAT1, TMEM207, STK38L, LMO3, PAK1, HNF4A, MAX, APLNR, CTIF, BMP8A, PHYKPL, IFT22, C19orf12, LAMC2, RAD23A, MUC4, ACTRT3, LYST, PPFIA2, DHFR2, CCNB1IP1, TRAPPC3L, HUNK, UBE2C, NDUFAB1, NCOA3, BAZ1B, TEX261, NCOA6, SH3GLB2, CHAT, MXD3, ISG20, PAQR7, CORO6, LRRN1, IMPDH2, RBM42, BPTF, GPRC5A, SLC47A1, FBN1, H1-0, CLCN4, EPPK1, PTPN1, SEC16A, RHBDL1, ADNP2, MPHOSPH10, C17orf78, DAD1, PFKP, BNIP1, NUDT8, LGALS9, KDM4B, PLEKHF1, GSE1, ZNF771, MCM5, COX7A2L, AGBL5, RBPMS2, HSPB1, CTNND2, HEPACAM2, NMU, FLVCR2, PDXK, NCBP3, DLGAP2, SHH, PTOV1, CSF3R, SCMH1, KANK4, TSC22D1, ERBIN, TMEM101, ZDHHC7, SNRPA1, MYH10, SYNRG, MMADHC, RBM20, DYNC2I2, BANF1, NLRP1, RPS20, PSTPIP1, AMDHD2, TRAPPC4, CKM, ZFAND2A, PACRG, CYP26B1, ADRM1, RNPS1, AFAP1L2, PROM2, QPRT, PDYN, CABP1, ABCA5, PRR5, CDK4, MAPK11, IQCJ-SCHIP1, KIF21B, PRM2, ECI1, LMBRD1, ITGAL, ADCY2, DGLUCY, RGS12, BTAF1, MKLN1, TRARG1, TOB2, FOXD2, NKX3-2, PLD6, LAMP1, SELENOP, NANOS3, SMAD5, RNF152, MEN1, TOMM40, ZNF536, BCAR3, KL, DDX23, TRIM27, COMMD8, MAP1LC3B2, MBIP, UBN1, SEMA6A, CX3CL1, CC2D1A, NFIC, MRPS22, TUBA3E, PNPLA2, RPF1, USE1, PAXIP1, SLC2A9, MRPL19, NRXN2, MAPK8IP3, PAFAH1B1, CMYA5, PRCP, RHEB, TSNARE1, PDZD8, SDC3, KANK2, RGS9, RESP18, NRP1, ERFE, ZDHHC11, PLXNA4, DNAJC1, N4BP1, B3GNT3, SPTLC1, RETREG1, PLXDC1, NEO1, ZNF391, MLXIPL, BEX4, NCAPG2, RGMA, CD74, METTL1, ARC, RXFP1, RGMB, REXO1, SAP30L, HS6ST2, SCGB3A1, MSI2, PDZK1, P2RX7, CDC42BPG, FEZ2, MGST2, PLPP6, MKRN1, SERP1, NRTN, ZDHHC17, STARD7, BCL10, GDPD5, UBR4, OTULIN, DCAF4, PXT1, HTR1A, SNAP47, FAM161A, TOX4, NDUFS7, SCAND3, NELFB, GIGYF1, ZMAT5, MAFK, TRMT2A, KIF21A, TNFRSF1B, MYH9, GARIN2, TNIP1, FPGS, CSNK1E, MLYCD, GATA4, ROCK2, TADA1, CACNA1B, KLHL12, PSME3IP1, TMEM270, RPS6KA4, SYCE2, PROP1, NFX1, SLC25A22, FOXQ1, TNFRSF13B, ALDH4A1, ABCC8, OCSTAMP, HERPUD1, FRG1, ST3GAL1, NPTN, CNOT3, TAS1R2, RAP1GAP2, QNG1, HMGA1, SLC25A53, ESCO1, NMT1, QTRT1, SCARF2, ADAMTSL4, PRX, GFUS, LMTK2, IGLL1, OASL, INSC, PTPRU, LDHAL6B, FZD9, TRABD2A, IRX5, TMEM132E, COX4I2, IQSEC1, MARCKS, EIF2B2, SNX30, ADAM19, RANBP3, PPARGC1B, TMPO, SIGMAR1, ALPK2, NCLN, PRC1, TCOF1, MARVELD1, KANSL2, CACNG5, PXDN, YWHAZ, TMEM208, MICALL2, CDKN2D, LHX1, CCDC33, DCT, DDX19A, MTF1, SHISA5, SLC45A3, USP4, TNFAIP8, PRKAG1, ABR, SUCO, ZNF554, KCTD17, NEK6, NXPH3, GFRA2, ECHDC2, SLFN14, SLC29A3, H3-3A, SNRNP200, COMMD5, H2AC1, PDE4A, DCTD, TAFA3, BBC3, GUCA2A, ZNF550, MAN2B2, EQTN, SUN1, LYZ, ITGB4, HES7, PITPNC1, ITGB3, ENAH, RAB8A, IL2RA, CAPN12, MIMS1, TLE5, GZF1, ANGPTL6, PERP, PTP4A3, SYNDIG1L, SURF6, SGO1, SERPINF1, CMIP, TRRAP, INAFM1, ZNF585B, LZTS2, GPLD1, HELZ2, CDC42EP2, VMA21, WNT8B, HMOX2, NMRK2, ARHGAP1, TSKU, MAP1LC3B, PLPP7, ENDOG, SLC25A51, IRX1, PPP1R12C, PAPOLA, ARF6, PLAGL1, MRPL3, WSCD1, MPG, PHF21B, GTSE1, ARHGEF3, MAPKAPK5, GSG1L, ARID3A, WDR46, ZMYND8, PLEKHG6, RAPGEF1, NDUFS3, TNIP2, PMEPA1, KCNJ3, TBCA, ANGPT2, NET1, IL17B, MMRN2, CCDC136, LOC400499, TNP1, ATP2A3, WNT7B, PDCD4, CGN, TKT, TTYH3, CCDC86, RER1, POLB, CDH9, KLC1, ANKK1, PLET1, GPRASP3, ETF1, MYO18B, P3H2, SHF, LRRC32, TMPRSS2, CSPG5, CPSF1, TEN1, MRTFB, UPB1, TCP10L, NAT10, TPSG1, GALR1, PPIA, HTR6, CDC42, SMOC1, BCL6, ZNF333, COL15A1, CD55, ORM1, TMEM160, PHACTR3, RGPD3, MYDGF, NPM2, ABRAXAS1, AGO2, KLF3, KLHL25, ANGPTL7, HSPA6, SYDE2, TMED9, GUCA1A, CHUK, CCNL1, PPP1R37, HMOX1, CAMSAP1, EEF2KMT, NRBP2, CHFR, ICAM3, MRPS30, SWAP70, CCDC124, TBKBP1, POMT1, MAN2B1, TLX3, KDM2A, PLK5, SOX18, GMEB2, DHX40, GSK3B, PUS1, PRRT3, TSN, SMIM24, DRC7, AMZ1, GINM1, ADAMTSL5, MAS1L, TXN2, HAAO, SPAG6, CYP20A1, MORC2, HCRTR2, VSTM2L, PIGZ, ANAPC2, SLC5A11, HSPG2, RANBP9, CFAP418, SORCS2, SPACA4, DEFB112, WBP1L, CSAD, CAPS, CYRIA, ERMP1, SBK1, ZNF335, PPP2R5A, KRAS, AIMP1, CCND1, FIGN, AASDH, NR2E1, NPR3, CYYR1, NLRP12, UPK3A, ANO7, ZFYVE1, SMIM22, CATSPERG, CLTCL1, RTN4RL1, CHD1, PIP5KL1, KDM7A, MUC16, GTF2B, OR1M1, NOC4L, TPGS2, TMEM236, VAV2, TMIGD2, ABCG1, PRODH, FOXG1, CCNK, SMG9, IFNLR1, PPFIA3, IRF2BP2, CHEK1, TEAD1, SLC8A3, TINAGL1, ROBO1, TUBB6, EPS15L1, ETS2, NASP, GPR25, ADRA2C, IGF2R, MRNIP, PLAG1, RCE1, ZNF614, NDFIP1, TPCN1, GSPT1, CAMK2D, BCL3, PSMC1, RXRA, DUSP10, ECD, SNN, TLK1, ZIM2, CSTB, EFNB1, POU3F2, HELZ, COQ7, FGF7, LGR6, HRK, ANO8, MATR3, RBKS, ZMYND11, HS3ST6, AHRR, TRIB2, CDC40, BGLAP, ALKBH4, SRSF11, OR2B2, ERCC2, PAM16, WDR11, PRNP, SLC16A3, UNC50, MBOAT1, BAX, ACSL5, ZNF750, NBPF11, CLASRP, PRM1, SLC12A2, LMX1A, OSM, ITGB7, ADPGK, TCHH, BCL2L14, DAB2IP, CNOT7, HAGHL, MICOS13, RRAGC, GAS7, KPNA2, TLR5, PXMP2, UQCR11, RBM44, ZNF124, PITPNB, PAIP2, HEMK2, SACM1L, SLC18B1, TTC19, CDKN1A, ZSCAN23, AGMAT, ALG8, FZR1, BLID, ZNF487, TBATA, CNN2, EP300, TUBD1, MATN4, RILPL2, WNT5A, SP5, SLC22A31, ZNF805, HNRNPR, MRPL9, TRPM5, TTC8, RNF44, ARHGEF16, ARMH4, IGF2BP3, OR4D9, NELFA, ZNF627, PCDHA1, PIK3C2B, TJP3, REV1, PLEKHG4B, BLTP3A, PAF1, SAMD1, RFC1, GGA2, FBXL7, GCM1, ALOXE3, ATP5MC3, ACSM1, CSF2RB, FAM131A, DDX51, KRABD3, SLC25A1, FGL2, EML2, KMT2A, CCDC66, STRN4, OSCAR, ATP5PD, RAB3D, ZSWIM1, PIAS4, NLRX1, RPS8, RPSA, NPR1, RASGEF1C, FRK, ATPAF2, PRKAA1, IFT140, ZNRF4, TTBK2, KCNF1, PPT1, ARFRP1, RFX7, FGF10, S1PR4, GNG13, ZFP92, PPP2R3A, OR3A1, SLC6A3, ELL3, PALLD, CBS, MED9, CDK7, TMEM141, EVI5L, PCGF2, CDK11A, NOTUM, PRKG1, LRPAP1, LCP1, CEBPG, VPS8, SUOX, RPL13A, MMP2, KLF2, TXNDC5, RBL2, LANCL2, PALM3, SLC38A10, PRMT6, CRTAM, ARL5A, DNAJB8, FGF3, DOC2B, DDHD1, ZNF746, CCDC8, ECM1, NXN, ATP6V0D1, SP3, H4C4, EIF4B, MOK, ABHD8, MGAT5, MVP, GRM7, ZNF644, ST3GAL5, MGRN1, DLGAP5, ERLIN2, AQP12A, SNRNP35, SRA1, AICDA, APOL1, ZNF280A, COL16A1, CRISPLD2, RNASEH2C, DSTN, ZSCAN18, TMEM107, WNT11, CEP97, SNX29, DNAH14, JARID2, SIRPG, CMTM6, PBLD, C12orf76, PSMA3, VAMP4, TDRD9, GRWD1, STX5, SOX1, AGTPBP1, GNA12, LHB, EPB41L4B, LPIN3, ISY1, COLEC11, GREM1, FABP7, ADAMTS6, TLE2, FAM110B, SLC45A1, DENND3, PTX3
Column: oncotarget-07-72571-s003.xlsx-MACs_peaks_selctsi_no_homer-Unnamed_11
Caption: DEG set (363 genes detected with adjusted P > 0.05, fold change > 1.5; **Supplementary Table 2**)

Paper: PMC5340127 (part 1 of 2)
